Gene lists read by software from the paper's tables and supplementary files (Rummagene). Names were converted to human gene symbols, whatever the organism studied; row order is not kept.

Genes (11): HELLS RBM14 VCL WDR37 ATP2B2 SMARCC2 UPF2 EIF3L SETD2 RPTOR HSPH1
Column: 41398_2020_Article_783.nxml--Gene_symbol
Caption: genes with shared damaging mutations in multiplex families were associated with BD, we sequenced **2**  Mutation rate in BD cohort and ExAC database for genes mutated in multiplex familiesWDR37SMARCC2UPF2HELLSHSPH1SETD2ATP2B2VCLRBM14RPTOREIF3L

Genes (34): MYH9 KDM2B EIF3L TENM3 SETD2 ZNF319 SLC4A4 RPTOR AP2A2 MYH6 UPF2 UBE3A HSPH1 DOCK3 SMARCC2 HECW1 PREX1 EPHB2 JARID2 VCL RPS6KA1 ATP2B2 WDR37 NOTCH1 NBEA RBM14 HELLS ADAM10 JPH2 FSCN1 INTS3 TENM2 HCFC1 POLR3B
Column: 41398_2020_783_MOESM2_ESM.docx-0-Gene_symbol
Caption: rare deleterious variants in constrained genes shared by affected individuals per family (Supplementary Table **S1**)  Table S1

Paper: PMC7188882
